Paper: PMC11756814
Source: Rummagene, which extracts columns of genes from supplementary tables. Genes are given as human symbols even where the study used another organism, and not in the table's order.

Column: v1.xml-Table_1-Gene_ID
Genes (13): ACE2 ASMT CA5B COX7B CTPS2 GYG2 HS6ST2 MAOA OTC PNPLA4 RENBP SLC25A6 STS
